Paper: PMC4288173 (part 2 of 3)
Gene lists read by software from the paper's tables and supplementary files (Rummagene). Names were converted to human gene symbols, whatever the organism studied; row order is not kept.

Column: supp_gku1278_nar-02107-v-2014-File010.xlsx-Down-Regulated_Genes-Total; supp_gku1278_nar-02107-v-2014-File011.xlsx-Total_Down-Stubbs_Analysis-Down_Total
Caption: SUPPLEMENTARY DATA
Genes (955): ABCD1 ABHD11 ABHD15 ABLIM2 ABRAXAS1 ABTB2 ABTB3 ACAD11 ACOT11 ACTA2 ACTR2 ADAMTS1 ADAMTS13 ADAMTSL4 ADAP1 ADCK1 ADGRG2 ADGRL1 ADGRL3 ADI1 ADORA2A ADPGK ADPRHL1 ADRA1B ADSS1 AGAP3 AGPAT2 AGTRAP AHNAK AIF1L AIFM2 AK8 ALDH1B1 ALDH1L2 ALDOA ALG10 ALG12 ALG3 ALKBH2 ALYREF AMACR ANXA11 AOPEP AP1S2 AP3M1 AP5S1 APCDD1 APLN APTX ARF3 ARHGEF6 ARID5A ARMC2 ARRB1 AS3MT ASAH1 ASB13 ASF1B ASNS ASRGL1 ASTN2 ATF5 ATF7 ATG10 ATOH8 ATP12A ATP2C1 ATP5MC1 ATP6V0E2 ATP6V1E2 AVEN B3GAT3 B4GALNT1 B9D1 BACE1 BAG2 BARX2 BAX BCAP29 BCAS4 BCCIP BCDIN3D BCL2L13 BCS1L BFSP1 BHLHE41 BIN1 BIN3 BOC BOLA2 BORCS5 BORCS8 BRD3OS BSCL2 BTN3A2 BZW2 C11orf68 C11orf96 C15orf40 C19orf47 C1orf122 C8orf82 CA12 CA2 CABLES1 CACFD1 CADPS2 CALML4 CAMK2G CAPN5 CAPNS1 CBARP CBR3 CBS CBX6 CCDC106 CCDC122 CCDC167 CCDC177 CCDC3 CCDC32 CCDC69 CCDC71 CCDC8 CCDC85B CCDC86 CCDC92 CCDC97 CCM2 CCNG1 CCNH CD276 CD320 CDC25B CDC42EP2 CDH23 CDH4 CDIP1 CDK20 CDK5RAP1 CDKL1 CDKN3 CEBPB CENPB CENPM CENPS-CORT CFAP300 CHAC1 CHCHD10 CHCHD4 CHMP2A CHMP6 CHRNA5 CHST14 CHST7 CIMAP1D CISD3 CITED1 CLBA1 CLMB CLN5 CLYBL CMBL CMTM7 CNNM2 CNTFR COA4 COCH COL13A1 COL26A1 COL2A1 COL4A5 COL9A3 COLEC12 COMMD1 COMMD3 COMMD9 COMT CPLANE2 CPT1C CREG1 CRLF1 CRYL1 CSF1 CSKMT CTBP2 CTNNBIP1 CTNS CTSB CTSO CTU1 CTXN1 CUX1 CXCL12 CXXC5 CYB561A3 CYB561D2 CYB5D2 CYB5R5 CYP26B1 CYP2E1 CYREN CYSRT1 DCPS DCTPP1 DDX28 DECR2 DEF8 DEPP1 DEPTOR DESI1 DET1 DFFA DHFR DHRS4 DHX33 DIAPH1 DIXDC1 DLL3 DLST DLX1 DLX3 DLX4 DMAC2L DNAI4 DNLZ DNPH1 DOCK4 DOHH DOK1 DOLK DPP3 DRC8 DRC9 DTD2 DTYMK DUSP18 DUSP3 DUSP4 DYNC2LI1 E2F3 EARS2 EBF2 EBP ECE2 ECHDC1 EDEM2 EFCAB11 EFHC1 EFHD2 EFNA3 EFNB3 EGLN3 EHD3 EIF1AX EIF3B EIF4EBP1 EIF4EBP3 EIF5A ELFN1 ELK3 ELOC ELOVL6 ELP6 EMB EMC6 EME2 EMILIN2 EMILIN3 ENDOD1 ENHO ENO4 ENPP2 ENSA ENTREP3 EOLA1 EPHA8 EPN1 ERAP1 ESRRA ETFB ETV4 ETV5 ETV6 EXD2 EXO1 EXOSC3 EXTL2 EYA4 FAAP100 FADD FAM110A FAM131A FAM131C FAM20C FAM241B FAM43B FAM53A FAM78A FAM81A FAM86B1 FAM89B FAR2 FBXL17 FBXO17 FBXO22 FBXO44 FCRLB FGF11 FGF18 FGFR1 FIBCD1 FKBP5 FLI1 FLYWCH1 FLYWCH2 FOXA2 FOXD2 FOXF1 FOXO4 FOXQ1 FRAT1 FUOM FUS FXYD6 FZD9 GALNT16 GAREM2 GATA2 GATC GATD3 GBA1 GBGT1 GBX2 GCAT GCLM GDF11 GDPGP1 GEM GEMIN7 GEMIN8 GFM2 GINS2 GINS4 GLA GLI4 GLMP GLRX GM2A GMPR GNB1L GNG7 GPATCH4 GPC5 GPN2 GPR137B GPR146 GPR153 GPR160 GPR162 GPR176 GPRC5B GPX3 GSN GSTCD GSTZ1 GTPBP3 GUCY1A1 GYPC H1-10 H2AX HAND1 HAPLN2 HAX1 HES6 HEY2 HIBADH HIBCH HMGCL HMOX1 HNRNPA3 HNRNPAB HOMER3 HOMEZ HOXA13 HOXB13 HOXB6 HOXB9 HOXC5 HOXC8 HPCAL1 HPS6 HS1BP3 HS3ST3A1 HSD17B6 HSPA12A HSPB8 HTRA3 IARS1 ID1 ID4 IDH2 IFNAR2 IFT27 IGF2BP2 IGFBP5 IGFLR1 IL15RA IL17RC INHBB IQCK IQSEC2 IRAK1BP1 ISG20L2 ITGA1 ITPK1 JMJD4 JPT1 KCNAB2 KCNC4 KCNG1 KCNJ4 KCTD1 KCTD12 KCTD17 KDELR3 KDM1B KICS2 KIF17 KLF14 KLF15 KLHDC9 KLHL22 KLHL27 KLRG1 KLRG2 KPNB1 KRIT1 KYAT3 LACTB2 LAMA1 LAMB1 LAMTOR1 LAYN LBX1 LDAH LDB1 LDHC LENG9 LGR5 LHPP LIAT1 LIMD2 LIMK1 LIN7B LNP1 LONRF3 LOXL1 LRP10 LRR1 LRRC20 LRRC34 LRRC4 LRRC61 LRRN2 LRTOMT LSM14A LY6E LYRM1 LZTFL1 MAFA MAGIX MAMSTR MANBAL MAP1A MARCKSL1 MARS2 MARVELD1 MAVS MBLAC1 MCM8 MCRIP1 MEAK7 MED20 MED22 MED28 MED29 MEF2B MEF2C MEIS3 MESP2 METRN METTL1 METTL13 METTL23 MEX3D MFAP2 MFSD11 MFSD12 MGAT1 MIEN1 MIMS2 MINDY1 MKX MMAB MMACHC MMP15 MMP17 MMP2 MNMIP1 MOCS1 MOXD1 MRI1 MRPL43 MRPL52 MRPL55 MRPS12 MRPS25 MRRF MSANTD2 MTERF2 MTFP1 MTFR1 MTHFSD MTR MTSS1 MXRA7 MYBBP1A MYC MYCL MYH14 MYO1D NAA40 NAGPA NCK2 NDNF NDUFAF3 NEIL2 NEK11 NEMP2 NES NEURL2 NFATC1 NHERF1 NHERF2 NID2 NIT1 NKAIN1 NKIRAS2 NKX2-2 NKX2-3 NLRX1 NME5 NOG NOL3 NOP9 NPHP1 NPL NPTX2 NQO1 NR2C1 NREP NRN1 NRSN2 NRTN NRXN2 NUDT16 NUDT18 NUDT7 NUDT8 NUMBL NUP62CL NUPR1 NXPH4 NXT1 OAF OAZ3 ODAD2 OGG1 OIP5 OLIG2 OPA3 OPN3 ORAI1 ORC2 ORMDL2 OSCP1 OSGEPL1 OSR1 OTUD5 OXLD1 PAICS PANK1 PANX2 PAOX PAQR8 PCDH1 PCDH9 PCDHGA11 PCDHGB5 PCK2 PCYT1B PDE1B PDE3B PDE9A PDGFB PDK2 PDLIM2 PDX1 PDXP PDZRN3 PECR PEF1 PELI3 PEMT PEX10 PEX19 PEX5 PFKM PGAM5 PGF PGGHG PGLS PHOSPHO1 PHOSPHO2-KLHL23 PHYH PIERCE1 PIGF PIGM PIGN PIGU PIGV PIGX PIN1 PIR PITPNC1 PKIA PKIG PLA2G7 PLAC1 PLAU PLCB2 PLEKHB1 PLLP PLOD2 PLPP7 PLPPR2 PNKD PNMA8A PNPLA3 POFUT3 POLL POLM POLR1B POLR3D POU6F1 PPIC PPP1R14C PPP1R3F PPP2R2C PPWD1 PRAF2 PRDM16 PRDX2 PRIMA1 PRKAR1B PRMT6 PRPS1 PRRX2 PRSS12 PRTFDC1 PRXL2B PSAT1 PSENEN PSKH1 PSMD1 PTER PTGES2 PTGR2 PTGR3 PTP4A3 PUS1 PVR PYCR3 QPRT QRFPR RABL2A RABL2B RABL6 RAD51D RAMP1 RANBP1 RARA RARG RASL11A RBM19 RBP4 RCAN2 RCC2 REEP6 REPIN1 REX1BD RFLNB RFTN1 RGP1 RGS16 RGS20 RGS3 RHBDD2 RHBDL3 RILP RITA1 RNASEK RNF122 RNF135 RNF26 RNF41 RNFT2 ROPN1L RPE RPGRIP1L RPL39L RPP40 RPS26 RPS6KL1 RPUSD1 RRP36 RRS1 RTL8B RTN1 RWDD2B S100A4 SALL2 SAPCD2 SCLY SCRN3 SCUBE1 SDHC SEC22B SEC31A SELENOO SEMA6A SENP3 SERPINE2 SERTAD1 SETD6 SH2B1 SH3RF3 SHF SHISA3 SHLD1 SHMT1 SIGMAR1 SIL1 SIRT2 SIRT6 SLC10A4 SLC16A13 SLC16A2 SLC16A9 SLC19A1 SLC1A1 SLC1A3 SLC1A5 SLC25A10 SLC25A22 SLC25A43 SLC25A45 SLC29A4 SLC2A12 SLC2A6 SLC30A6 SLC35A4 SLC35B2 SLC35E4 SLC38A10 SLC38A6 SLC39A1 SLC43A2 SLC47A1 SLC50A1 SLC6A9 SLC7A11 SLC7A8 SLIT2 SMIM12 SMIM29 SMOC1 SMPD2 SMTNL2 SMUG1 SNAI1 SNAPC3 SNRNP27 SNX33 SOBP SOD3 SORD SPATA2L SPATA33 SPC24 SPG21 SPHK1 SPRY4 SPRYD4 SPSB2 SPSB4 SRD5A3 SRSF9 SSTR5 ST3GAL3 ST6GALNAC3 STEAP3 STOX1 STX17 SUGCT SUMF2 SUOX SUSD3 SUSD5 SYNDIG1 SYNGR1 SYT17 TAX1BP3 TBC1D7 TBX3 TCEANC2 TCF3 TCTA TESC TESMIN TEX19 THAP8 THBS4 THEM6 THRA THTPA TIGD5 TIMCC TIMM10 TIMM29 TIMM8A TINCR TIRAP TJAP1 TLCD1 TM9SF1 TMEM106C TMEM130 TMEM132A TMEM138 TMEM150A TMEM17 TMEM171 TMEM177 TMEM214 TMEM218 TMEM222 TMEM223 TMEM230 TMEM231 TMEM234 TMEM250 TMEM256 TMEM266 TMEM37 TMEM51 TMEM53 TMEM65 TMEM86A TMEM8B TMEM97 TMEM98 TMT1B TNFSF9 TOMM22 TOX2 TP53 TP53I11 TPGS1 TPGS2 TPMT TRAPPC5 TRIB1 TRIB2 TRIB3 TRIM32 TRMT61A TRNP1 TROAP TSACC TSEN15 TSLIG3B TSPAN11 TSPAN18 TSPAN31 TSPAN9 TST TTLL1 TTYH2 TUBA4A TUBB2B TUBGCP4 TWIST2 TYSND1 TYW2 UBE2H UBE2S UGT3A2 UNC5A URM1 UROS USB1 USF1 USH1C VAC14 VASH1 VAX1 VAX2 VCF2 VDAC1 VDAC2 VEGFA VMP1 VPS25 VSTM4 VWA1 WARS1 WDR73 WIPF1 WNT10B WT1 XXYLT1 ZC3H10 ZDHHC14 ZDHHC24 ZDHHC3 ZNF324B ZNF354A ZNF358 ZNF48 ZNF524 ZNF536 ZNF576 ZNF619 ZNF691 ZNF74 ZNF747 ZNF76 ZNF784 ZNF837 ZNHIT2 ZNRD2 ZP3 ZSCAN2

Column: supp_gku1278_nar-02107-v-2014-File010.xlsx-Down-Regulated_Genes-Nuclear; supp_gku1278_nar-02107-v-2014-File011.xlsx-Nuclear_Down-Stubbs_Analysis-Down_Nuclear
Caption: SUPPLEMENTARY DATA
Genes (1410): AADAT ABCD1 ABHD11 ABHD14A ABHD6 ABLIM2 ABRAXAS1 ABTB2 ABTB3 ACAD11 ACLY ACOT11 ACOT13 ACTA2 ACTR2 ADAMTS1 ADAMTS13 ADAMTS8 ADAMTSL4 ADCK1 ADD2 ADGRG2 ADGRL1 ADGRL3 ADH5 ADI1 ADIPOR1 ADISSP ADORA2A ADPGK ADRA1B AGAP3 AGPAT2 AGPAT3 AGTRAP AHCY AHDC1 AIF1L AIFM2 AK8 ALDH3A2 ALDOA ALDOC ALG10 ALG11 ALG3 ALG6 ALG8 ALKBH1 ALYREF AMACR ANAPC15 ANAPC7 ANGEL1 ANO10 ANP32A ANTXR1 ANXA11 AOC2 AOPEP AP1S2 AP2S1 AP3S2 AP5S1 APCDD1 APEX1 APEX2 APLN APOC1 APOO APTX ARF3 ARFIP2 ARHGAP31 ARHGDIA ARHGEF39 ARHGEF4 ARID5A ARL15 ARL2 ARRB1 ASAH1 ASB13 ASCC1 ASF1B ASIC1 ASNS ASRGL1 ASTN2 ATF5 ATF6 ATF7 ATG4C ATOH8 ATP12A ATP5MC1 ATP5MK ATP5PD ATP6V0E2 ATP7B AVEN B4GALNT1 B9D1 BABAM2 BACE1 BAG2 BAHCC1 BAMBI BARX2 BAX BBIP1 BBLN BCAS3 BCAS4 BCCIP BCL2L13 BCL6 BCL9L BFSP1 BHLHE41 BIN1 BLOC1S1 BLOC1S3 BMP6 BOC BOLA2 BOLA3 BORCS5 BORCS8 BRD3OS BTBD2 BTD BTN3A2 BZW2 C11orf96 C15orf40 C19orf47 C1orf56 C21orf58 C7orf25 CA12 CA2 CABLES2 CACNA1H CADPS2 CALM1 CALML4 CAMK2N1 CAPN5 CAPNS1 CASKIN1 CAVIN3 CBARP CBR3 CBS CBX4 CBX6 CCDC167 CCDC3 CCDC32 CCDC69 CCDC71 CCDC8 CCDC85B CCDC86 CCDC92 CCDC97 CCNH CCT7 CD276 CD58 CD68 CDC42EP2 CDH23 CDH4 CDK2AP1 CDKL1 CDKN2C CDKN3 CDX2 CEACAM19 CEBPB CENPM CENPO CENPS-CORT CES2 CETN2 CFAP263 CFAP300 CHAC1 CHCHD10 CHCHD4 CHMP6 CHPT1 CHRAC1 CHRNA5 CHST11 CHST14 CHST15 CHST7 CHST8 CHTF8 CHURC1 CILP2 CIRBP CISD3 CITED1 CITED4 CLBA1 CLMB CLN5 CMBL CMIP CMTM7 CMTM8 CNIH4 CNKSR1 CNNM2 CNOT4 CNOT9 CNRIP1 CNTFR COA1 COA3 COA4 COA7 COCH COG8 COL13A1 COL26A1 COL4A5 COL9A3 COLEC12 COMMD1 COMMD3 COMMD3-BMI1 COMMD7 COMMD9 COPRS COPZ1 COQ9 COTL1 COX11 CPLANE2 CPT1C CPT2 CRABP2 CREG1 CREM CRLF1 CRTAP CRYL1 CS CSF1 CSKMT CST3 CTBP2 CTDSP1 CTNNBIP1 CTNS CTSB CTSC CTXN1 CUTC CUX1 CXCL12 CXCR4 CYB561A3 CYB561D2 CYB5B CYB5D2 CYB5R5 CYBC1 CYP2E1 CYP2S1 CYREN CYSRT1 DACH1 DAD1 DARS2 DAZAP1 DBNDD1 DCAKD DCPS DCTN5 DCTPP1 DDIT3 DDIT4 DDT DDX18 DECR1 DEF8 DEPP1 DERL1 DESI1 DET1 DFFA DGAT2 DHCR24 DHRS3 DHX32 DIABLO DIAPH1 DIPK1A DLL3 DLX1 DLX2 DLX3 DLX4 DLX6 DMBX1 DNAJC19 DNAJC30 DNPH1 DOC2A DOHH DOLK DPAGT1 DPM2 DPM3 DPP9 DPYSL2 DPYSL5 DRC8 DRC9 DTD2 DTNB DUSP18 DUSP9 DYNC2LI1 E2F3 E2F5 EAF2 EARS2 EBF3 EBP ECE2 ECHDC1 EDEM2 EDNRA EEF2KMT EFCAB11 EFEMP1 EFHD1 EFNA2 EFNA4 EFNB3 EGLN3 EHD3 EI24 EIF2AK1 EIF4EBP1 EIF4EBP2 EIF4EBP3 EIF4G2 EIF5A EIF5AL1 ELFN1 ELK3 ELMO1 ELOVL1 ELOVL2 ELOVL5 ELOVL6 ELP4 ELP6 EMB EMC4 EME2 EMG1 EMILIN2 EMILIN3 EMX2 EN1 EN2 ENDOD1 ENHO ENPP2 ENSA ENTPD5 ENTREP1 ENTREP2 ENTREP3 EPB41 EPB41L2 EPHA8 EPN1 ETFB ETV4 ETV5 EXD2 EXOC7 EXOSC3 EXTL2 EYA2 EYA4 FAAP100 FADD FADS1 FADS2 FAM110A FAM20C FAM43B FAM78A FAM86B1 FAM89B FAR2 FARSB FBXL17 FBXO22 FBXO44 FDFT1 FDX1 FGF11 FGFR1 FHL1 FIBCD1 FKBP1A FKBP1B FKBP4 FKBP5 FKRP FLI1 FLRT2 FLYWCH1 FLYWCH2 FMN2 FMO4 FOXD1 FOXD2 FOXG1 FOXO4 FOXQ1 FRAT2 FSCN1 FTO FTSJ3 FUCA2 FUOM FUS FXN FXYD6 FZD9 G6PC3 GABRE GALE GALNT16 GAPDH GAR1 GAREM2 GART GATA2 GATA4 GBA1 GBGT1 GCLM GDF1 GDF11 GDI2 GDPGP1 GEMIN6 GEMIN7 GEMIN8 GHDC GINS2 GINS4 GLA GLMP GLRX GLRX2 GLRX5 GM2A GMPR GNB1L GNG4 GNG5 GNPDA1 GOT2 GPALPP1 GPATCH4 GPC5 GPN1 GPN2 GPR146 GPR153 GPR160 GPR162 GPRC5B GPX3 GRIN2D GRINA GSK3A GSTA4 GSTCD GSTM3 GSTZ1 GTF2A2 GTF2H5 GTF2I GTF3C2 GYPC H1-10 H2AX HACD1 HAND1 HAX1 HCFC1R1 HDHD2 HEBP2 HEY1 HEY2 HGSNAT HIBADH HIBCH HMGA1 HMGA2 HMGCL HMOX1 HNRNPA1 HNRNPAB HNRNPC HNRNPD HNRNPUL1 HOMEZ HOXA13 HOXA2 HOXB13 HOXB2 HOXB6 HOXB8 HOXB9 HOXC10 HOXC13 HOXC5 HOXC6 HOXC8 HOXD13 HS1BP3 HS3ST3A1 HSD17B6 HSH2D HSPA12A HSPA8 HSPB8 HSPE1 HTRA3 HYKK IARS1 ICAM3 ID1 ID3 ID4 IDH1 IDH2 IDH3A IFITM2 IFNAR2 IFT22 IFT27 IGDCC3 IGF2 IGF2BP1 IGF2BP2 IGFBP5 IGFBPL1 IGFLR1 IGSF3 IL10RB INHBB INO80B IP6K2 IQCK IQSEC2 IRAK1BP1 ISG20L2 ITFG2 ITGA1 ITM2C ITPK1 ITPRIPL1 JAGN1 JMJD4 JUND KCNAB2 KCNC4 KCNG1 KCNQ2 KCNQ5 KCTD1 KCTD12 KCTD17 KCTD21 KDELR3 KDM1B KHSRP KIAA0319L KIAA1217 KIAA1671 KICS2 KIF17 KIF3C KIRREL1 KLF14 KLF15 KLHDC4 KLHDC9 KLHL22 KLK1 KLRG1 KNSTRN KPNB1 KRCC1 KRIT1 KRTCAP2 KXD1 LACTB2 LAMA1 LAMB1 LAMP2 LAMTOR1 LAMTOR4 LAS1L LAYN LBX1 LDB1 LDOC1 LENG9 LGI2 LGR5 LHPP LIAT1 LIMD2 LIMK1 LINGO1 LMAN2L LNP1 LOXL1 LRFN1 LRP10 LRRC20 LRRC28 LRRC34 LRRC4 LRRC4B LRRC61 LRRC69 LRRC7 LRRN2 LRTOMT LSM10 LSM3 LY6E LY6K LYRM1 MAFA MAGED2 MAGIX MAMLD1 MAMSTR MANBAL MAP1A MAPRE2 MARCKSL1 MARS2 MARVELD1 MAVS MAX MBLAC2 MBTPS2 MCAM MCCC2 MCTS2 MDK MEAK7 MED20 MED28 MED29 MEF2B MEIS3 MEMO1 MEPCE MESP2 METTL1 METTL13 METTL23 METTL5 METTL9 MFAP2 MFF MFSD11 MFSD12 MGLL MICOS10 MICU1 MIEN1 MIMS2 MINDY1 MIPEP MLF2 MLLT1 MMAB MMACHC MMP15 MMP17 MMP2 MOCS1 MOCS3 MORN1 MORN2 MOXD1 MPDU1 MPI MPP1 MPPED2 MPV17 MRPL12 MRPL20 MRPL37 MRPL39 MRPL43 MRPL52 MRPS11 MRPS12 MRPS16 MRPS18C MRPS24 MRPS25 MRPS27 MRRF MSANTD2 MSRB1 MSX2 MTCH2 MTFP1 MTFR1 MTHFSD MTSS1 MXRA7 MYBBP1A MYC MYCL MYD88 MYH14 MYLK MYO1D NAA40 NANOS1 NAV1 NCAM1 NDNF NDRG1 NDRG2 NDRG3 NDUFAF3 NDUFAF8 NDUFB5 NDUFV3 NECAB2 NECAB3 NECTIN1 NEIL2 NELFCD NES NEURL2 NFATC1 NFATC4 NFIC NHEJ1 NHERF1 NHERF2 NHP2 NHSL1 NID2 NIPSNAP1 NIPSNAP2 NIT1 NIT2 NKAIN1 NKX2-2 NKX2-3 NLGN1 NLGN2 NLN NLRX1 NMB NME1 NME5 NOG NOL3 NONO NOP9 NOPCHAP1 NOTCH3 NPHP1 NPL NPRL3 NPTX2 NQO1 NRBP2 NRCAM NRDC NREP NRN1 NRP2 NRSN2 NRTN NRXN2 NSMCE1 NT5DC1 NUDT16 NUDT18 NUDT7 NUPR1 NUTF2 NXN NXPH4 OAF ODAD2 OGFOD1 OGG1 OIP5 OLA1 OLFM2 OLIG2 OPA3 OPN3 ORAI1 ORAI3 ORMDL2 OSCP1 OSGEPL1 OST4 OTUD5 OVGP1 OXLD1 PA2G4 PABIR1 PACC1 PAICS PALM PANX2 PAQR7 PAQR8 PARK7 PCBD1 PCDH1 PCDH9 PCDHGA11 PCDHGB5 PCDHGC3 PCDHGC4 PCK2 PCOLCE2 PCYT1B PDAP1 PDCD2 PDE1B PDE3B PDE4A PDE6D PDGFB PDLIM2 PDX1 PDZD11 PECR PEF1 PELI3 PEMT PEX10 PEX11A PEX19 PFN1 PFN2 PGAM1 PGAP2 PGF PGGHG PGLS PHYH PIERCE1 PIGB PIGL PIGM PIGN PIGO PIGP PIGU PIGV PIGW PIN1 PIR PITPNC1 PKIG PKP4 PLAC1 PLAU PLBD2 PLEKHB1 PLEKHG2 PLGRKT PLLP PLOD2 PLPP7 PLPPR2 PNP PNPO POLA2 POLD4 POLDIP2 POLL POLN POLR1E POLR3D POLR3H POM121 POMP PON2 POPDC3 POU6F1 PPA2 PPARD PPDPF PPIC PPIL1 PPM1L PPP1R14C PPP1R3F PPP2R2C PPT1 PRAF2 PRDM16 PRDX2 PRDX6 PRIMA1 PRKAG1 PRKAR1B PRMT6 PROSER1 PRPS1 PRR13 PRR5-ARHGAP8 PRR7 PRRX2 PRSS12 PRTFDC1 PSAT1 PSENEN PSG4 PSIP1 PSMA3 PSMB2 PSMB3 PSMB5 PSMC2 PSMD1 PSMD11 PSMD6 PSME3 PSMG1 PSMG2 PTCHD1 PTDSS1 PTGES2 PTGR3 PTMA PTMS PTP4A3 PTPRD PTPRS PYCR1 PYCR3 QPRT QRFPR QRICH1 QSOX1 R3HDM1 R3HDM2 RAB1B RAB20 RAB28 RAB36 RABL6 RALB RAMP1 RANBP1 RARA RARG RASL11A RASSF4 RBM19 RBM3 RBP4 RBPMS2 RCC1 RCC1L RCC2 RDH10 RDH11 REEP6 RETREG2 REX1BD RFC2 RFC5 RFFL RFLNB RGMA RGP1 RGS16 RGS20 RHBDD1 RHBDD2 RHBDL3 RHOB RHOG RIDA RITA1 RNASEK RND2 RNF115 RNF121 RNF122 RNF128 RNF135 RNF169 RNF170 RNF187 RNF217 RNF26 RNF41 RNFT2 ROBO1 ROR2 RPE RPF1 RPGRIP1L RPL15 RPL22 RPL23A RPL36A RPL38 RPL39 RPL39L RPL41 RPP25L RPP30 RPP40 RPS10-NUDT3 RPS26 RPS27A RPS29 RPS6KL1 RPUSD1 RRM2 RRP36 RRS1 RSL1D1 RTL6 RTL8B RTL8C RTN1 RTN3 RTN4RL1 RTN4RL2 RWDD2B S100A4 SACK1D SALL2 SAMD10 SAMD4B SAPCD2 SCAMP3 SCARB1 SCD SCD5 SCLY SCN5A SCUBE1 SDC3 SDCBP SDHC SDHD SDK2 SEC22B SEC31A SEC61A1 SEC61A2 SECTM1 SEMA6A SENP3 SERPINB6 SERPINE2 SERPING1 SET SETD1B SETD6 SFXN4 SH3BGRL SH3RF3 SHLD1 SHMT1 SIAE SIGMAR1 SIL1 SIRPA SIX1 SIX2 SIX3 SLC10A3 SLC10A4 SLC16A10 SLC16A13 SLC16A14 SLC16A2 SLC16A9 SLC19A1 SLC1A1 SLC1A3 SLC1A5 SLC20A1 SLC22A23 SLC25A10 SLC25A13 SLC25A23 SLC25A43 SLC25A45 SLC29A1 SLC29A4 SLC2A12 SLC2A6 SLC30A6 SLC35A4 SLC35B2 SLC35F6 SLC35H1 SLC38A10 SLC38A12 SLC38A6 SLC38A7 SLC39A10 SLC43A2 SLC47A1 SLC50A1 SLC5A6 SLC61A1 SLC6A15 SLC6A8 SLC6A9 SLC7A8 SLIRP SLIT2 SLITRK5 SLX9 SMAD1 SMAP2 SMARCD3 SMIM12 SMIM20 SMIM29 SMIM7 SMOC1 SMPDL3B SMTNL2 SMUG1 SNAI1 SNAI2 SNAPC3 SNAPIN SNRNP27 SNRPB2 SNX33 SOBP SOD3 SORD SOX13 SPA17 SPATA33 SPC24 SPC25 SPCS1 SPG21 SPHK1 SPMIP4 SPON1 SPRY4 SPRYD4 SPSB2 SPSB4 SQLE SRD5A3 SRI SRM SRSF9 SRXN1 SSTR5 ST3GAL3 ST6GAL1 ST6GALNAC3 STAMBPL1 STEAP3 STK36 STMP1 STOX1 STRADA STRADB STT3A STX17 STX18 STX8 STXBP1 SUGCT SULF1 SULT1A1 SUMF2 SUOX SUSD3 SUSD5 SVEP1 SYN2 SYNDIG1 SYNGR1 SYNGR2 SYNPO SYPL2 SYS1 SYT17 SZRD1 TAF10 TAF12 TAMM41 TARBP2 TAX1BP3 TBC1D7 TBCCD1 TBKBP1 TBL2 TBX3 TCAIM TCF3 TDRKH TEAD2 TESC TESMIN TEX19 TEX264 TFCP2 TFPI TGFBRAP1 THAP8 THBS4 THTPA TIGD5 TIMCC TIMM10 TIMM23 TIMMDC1 TIRAP TLCD1 TM9SF1 TMEM106C TMEM109 TMEM126A TMEM126B TMEM127 TMEM130 TMEM132A TMEM138 TMEM150A TMEM168 TMEM171 TMEM177 TMEM179B TMEM214 TMEM218 TMEM222 TMEM223 TMEM230 TMEM234 TMEM256 TMEM266 TMEM31 TMEM37 TMEM51 TMEM53 TMEM69 TMEM86A TMEM8B TMEM97 TMEM98 TMT1B TNFRSF1A TNFSF9 TOMM22 TOMM6 TOX2 TP53 TP53I11 TPD52L1 TPGS1 TPGS2 TPMT TPP1 TRAPPC5 TRAPPC9 TRIB1 TRIB2 TRIM47 TRIM5 TRMT1L TRNP1 TROAP TSACC TSEN15 TSEN2 TSLIG3A TSPAN11 TSPAN18 TSPAN31 TSPAN7 TSPAN9 TST TTC8 TTLL1 TTYH2 TUBA1B TUBA1C TUBA4A TUBB2A TUBB2B TUBGCP4 TWIST1 TWIST2 TXN TXN2 TYSND1 U2AF2 UBA52 UBE2C UBE2D4 UBE2G2 UBE2N UBE2QL1 UBE3D UBFD1 UCHL1 UCP2 UGT3A2 UNC5A UNC5C UPRT UQCC2 UQCR11 UQCRQ URM1 UROS USB1 USF1 USH1C USP54 VAC14 VASH1 VAX1 VAX2 VCF2 VDAC1 VDAC2 VDAC3 VEZT VIPR1 VKORC1 VMA12 VMP1 VPS25 WARS1 WARS2 WASF1 WDR25 WDR77 WHRN WIPF1 WIZ WLS WNT10B WT1 XXYLT1 YIPF1 ZC3H10 ZDHHC14 ZDHHC24 ZDHHC3 ZDHHC9 ZFAND5 ZFHX2 ZFP64 ZFYVE28 ZMIZ2 ZNF207 ZNF213 ZNF324B ZNF341 ZNF358 ZNF362 ZNF536 ZNF619 ZNF747 ZNF76 ZNF771 ZNHIT2 ZNRD2 ZP3 ZSWIM5

Column: supp_gku1278_nar-02107-v-2014-File010.xlsx-Down_in_All_Samples-Down_In_Total_Cytoplasmic
Caption: SUPPLEMENTARY DATA
Genes (772): ABCD1 ABHD11 ABRAXAS1 ABTB2 ABTB3 ACAD11 ACTA2 ACTR2 ADAMTS1 ADAP1 ADCK1 ADGRG2 ADGRL1 ADI1 ADPRHL1 AGAP3 AGPAT2 AGTRAP AHNAK AIF1L AIFM2 ALDH1B1 ALDOA ALG12 ALYREF AMACR ANXA11 AOPEP AP1S2 AP3M1 AP5S1 APCDD1 ARF3 ARID5A ARRB1 AS3MT ASAH1 ASB13 ASF1B ASNS ASRGL1 ASTN2 ATF5 ATF7 ATG10 ATOH8 ATP2C1 ATP5MC1 ATP6V0E2 ATP6V1E2 AVEN B3GAT3 B4GALNT1 B9D1 BACE1 BAG2 BARX2 BAX BCAP29 BCAS4 BCCIP BCDIN3D BCL2L13 BCS1L BFSP1 BIN1 BIN3 BOLA2 BORCS5 BORCS8 BRD3OS BSCL2 BTN3A2 BZW2 C11orf68 C11orf96 C15orf40 C19orf47 C1orf122 C8orf82 CA12 CA2 CABLES1 CACFD1 CALML4 CAMK2G CAPN5 CAPNS1 CBARP CBR3 CBS CBX6 CCDC106 CCDC122 CCDC167 CCDC3 CCDC32 CCDC69 CCDC71 CCDC8 CCDC85B CCDC86 CCDC92 CCDC97 CCM2 CCNG1 CCNH CD276 CD320 CDC42EP2 CDH23 CDIP1 CDK20 CDK5RAP1 CDKN3 CEBPB CENPB CENPM CENPS-CORT CFAP300 CHAC1 CHCHD10 CHCHD4 CHMP2A CHMP6 CHRNA5 CHST14 CHST7 CISD3 CITED1 CLBA1 CLMB CLN5 CMBL CMTM7 CNNM2 CNTFR COA4 COCH COL26A1 COL2A1 COL9A3 COLEC12 COMMD1 COMMD3 COMMD9 COMT CPLANE2 CPT1C CREG1 CRLF1 CRYL1 CSF1 CTBP2 CTNNBIP1 CTNS CTSB CTU1 CTXN1 CXCL12 CXXC5 CYB561A3 CYB561D2 CYB5D2 CYREN CYSRT1 DCPS DCTPP1 DDX28 DECR2 DEF8 DEPP1 DESI1 DET1 DFFA DHFR DHX33 DIAPH1 DLL3 DLST DLX1 DLX3 DLX4 DMAC2L DNLZ DNPH1 DOHH DOK1 DOLK DRC8 DRC9 DTD2 DUSP18 DUSP3 DUSP4 DYNC2LI1 EARS2 EBP ECE2 ECHDC1 EDEM2 EFCAB11 EFHD2 EFNA3 EFNB3 EGLN3 EHD3 EIF1AX EIF3B EIF4EBP1 EIF4EBP3 ELOC ELOVL6 ELP6 EMB EMC6 EME2 EMILIN2 EMILIN3 ENDOD1 ENHO ENTREP3 EOLA1 EPHA8 EPN1 ESRRA ETFB ETV4 ETV5 EXD2 EXO1 EXOSC3 EXTL2 EYA4 FAAP100 FADD FAM110A FAM131A FAM241B FAM89B FAR2 FBXO17 FBXO22 FBXO44 FGF11 FKBP5 FLI1 FLYWCH2 FOXD2 FOXO4 FRAT1 FUOM FUS FXYD6 FZD9 GALNT16 GAREM2 GATA2 GATC GATD3 GBA1 GBGT1 GCAT GCLM GDF11 GDPGP1 GEMIN7 GFM2 GINS2 GINS4 GLA GLI4 GLMP GLRX GM2A GMPR GNB1L GNG7 GPATCH4 GPN2 GPR137B GPR146 GPR153 GPR160 GPR162 GPRC5B GPX3 GSN GSTZ1 GTPBP3 GYPC H1-10 H2AX HAND1 HAX1 HES6 HEY2 HIBADH HIBCH HMGCL HMOX1 HNRNPA3 HNRNPAB HOMER3 HOMEZ HOXB13 HOXB6 HOXB9 HOXC5 HOXC8 HPCAL1 HPS6 HS1BP3 HS3ST3A1 HSD17B6 HSPA12A HSPB8 HTRA3 IARS1 ID1 ID4 IDH2 IFNAR2 IFT27 IGF2BP2 IGFLR1 IL17RC INHBB IQCK IQSEC2 IRAK1BP1 ISG20L2 ITPK1 JMJD4 KCNAB2 KCNC4 KCNG1 KCTD1 KCTD17 KDELR3 KDM1B KLHDC9 KLHL22 KPNB1 KRIT1 KYAT3 LACTB2 LAMB1 LAMTOR1 LAYN LBX1 LDAH LDB1 LDHC LENG9 LHPP LIAT1 LIMD2 LIMK1 LIN7B LNP1 LOXL1 LRP10 LRR1 LRRC20 LRRC34 LRRC61 LRTOMT LSM14A LY6E LYRM1 LZTFL1 MAFA MAGIX MANBAL MARCKSL1 MARS2 MARVELD1 MAVS MCM8 MCRIP1 MEAK7 MED20 MED22 MED28 MED29 MEF2B MEF2C MESP2 METRN METTL1 METTL13 METTL23 MEX3D MFSD11 MFSD12 MGAT1 MIEN1 MIMS2 MKX MMAB MMACHC MMP17 MOCS1 MOXD1 MRI1 MRPL43 MRPL55 MRPS12 MRPS25 MRRF MTERF2 MTFP1 MTFR1 MTHFSD MTR MXRA7 MYBBP1A MYC MYH14 MYO1D NAA40 NAGPA NCK2 NDUFAF3 NEIL2 NFATC1 NHERF1 NHERF2 NIT1 NKAIN1 NKIRAS2 NKX2-2 NLRX1 NME5 NOG NOL3 NOP9 NPL NPTX2 NQO1 NR2C1 NREP NRN1 NRSN2 NRTN NUDT16 NUDT18 NUDT7 NUDT8 NUMBL NUP62CL NUPR1 NXPH4 NXT1 OAF OAZ3 OGG1 OIP5 OPA3 OPN3 ORAI1 ORC2 ORMDL2 OSCP1 OSGEPL1 OSR1 OTUD5 OXLD1 PAICS PANK1 PANX2 PAOX PAQR8 PCK2 PCYT1B PDE3B PDE9A PDGFB PDK2 PDLIM2 PDX1 PDXP PECR PEF1 PELI3 PEMT PEX10 PEX19 PEX5 PFKM PGAM5 PGF PGLS PHYH PIERCE1 PIGF PIGM PIGN PIGU PIGV PIGX PIN1 PIR PITPNC1 PKIG PLAC1 PLEKHB1 PLLP PLOD2 PLPP7 PLPPR2 PNKD PNMA8A POLL POLM POLR3D PPIC PPP1R14C PPP1R3F PPP2R2C PPWD1 PRAF2 PRDX2 PRKAR1B PRMT6 PRPS1 PRRX2 PRTFDC1 PRXL2B PSAT1 PSENEN PSKH1 PSMD1 PTER PTGES2 PTGR2 PTGR3 PTP4A3 PVR PYCR3 QPRT RABL2B RABL6 RAD51D RAMP1 RANBP1 RARA RARG RASL11A RBM19 RBP4 RCC2 REEP6 REPIN1 REX1BD RFLNB RFTN1 RGP1 RGS16 RGS20 RGS3 RHBDD2 RHBDL3 RILP RITA1 RNASEK RNF122 RNF26 RNF41 RNFT2 ROPN1L RPE RPL39L RPP40 RPS26 RPS6KL1 RPUSD1 RRP36 RRS1 RTL8B RWDD2B S100A4 SALL2 SAPCD2 SCLY SCRN3 SDHC SEC22B SEC31A SELENOO SENP3 SERPINE2 SERTAD1 SETD6 SH2B1 SHLD1 SHMT1 SIGMAR1 SIL1 SIRT2 SIRT6 SLC10A4 SLC16A13 SLC16A2 SLC19A1 SLC1A1 SLC1A3 SLC1A5 SLC25A10 SLC25A22 SLC25A43 SLC25A45 SLC29A4 SLC2A6 SLC30A6 SLC35A4 SLC35B2 SLC35E4 SLC38A10 SLC38A6 SLC39A1 SLC43A2 SLC50A1 SLC6A9 SLC7A8 SLIT2 SMIM12 SMIM29 SMOC1 SMPD2 SMUG1 SNAI1 SNAPC3 SNRNP27 SNX33 SOBP SORD SPATA2L SPATA33 SPC24 SPG21 SPHK1 SPRYD4 SPSB2 SPSB4 SRD5A3 SRSF9 ST3GAL3 ST6GALNAC3 STEAP3 STOX1 STX17 SUGCT SUMF2 SUOX SUSD3 SYNDIG1 SYNGR1 SYT17 TAX1BP3 TBX3 TCEANC2 TCF3 TCTA TESC TEX19 THAP8 THEM6 THRA THTPA TIGD5 TIMCC TIMM10 TIMM29 TIMM8A TIRAP TJAP1 TLCD1 TM9SF1 TMEM106C TMEM130 TMEM132A TMEM138 TMEM150A TMEM171 TMEM177 TMEM214 TMEM218 TMEM222 TMEM223 TMEM230 TMEM234 TMEM250 TMEM256 TMEM266 TMEM37 TMEM51 TMEM53 TMEM65 TMEM8B TMEM97 TMEM98 TMT1B TNFSF9 TOMM22 TOX2 TP53I11 TPGS1 TPGS2 TPMT TRAPPC5 TRIB1 TRIB2 TRIB3 TRIM32 TRMT61A TRNP1 TROAP TSACC TSEN15 TSLIG3B TSPAN18 TSPAN31 TSPAN9 TST TTLL1 TUBA4A TUBB2B TUBGCP4 TWIST2 TYSND1 TYW2 UBE2H UBE2S URM1 UROS USB1 USF1 VAC14 VAX1 VAX2 VCF2 VDAC1 VDAC2 VEGFA VMP1 VPS25 VWA1 WARS1 WDR73 WIPF1 WNT10B WT1 XXYLT1 ZC3H10 ZDHHC14 ZDHHC24 ZDHHC3 ZNF354A ZNF358 ZNF48 ZNF524 ZNF576 ZNF691 ZNF74 ZNF76 ZNF784 ZNHIT2 ZNRD2 ZP3 ZSCAN2

Column: supp_gku1278_nar-02107-v-2014-File010.xlsx-Down_in_All_Samples-Down_In_Cytoplasmic_Nuclear
Caption: SUPPLEMENTARY DATA
Genes (1100): AADAT ABCD1 ABHD11 ABHD14A ABRAXAS1 ABTB2 ABTB3 ACAD11 ACLY ACOT13 ACTA2 ACTR2 ADAMTS1 ADCK1 ADD2 ADGRG2 ADGRL1 ADH5 ADI1 ADIPOR1 ADISSP AGAP3 AGPAT2 AGPAT3 AGTRAP AHDC1 AIF1L AIFM2 ALDH3A2 ALDOA ALDOC ALG6 ALG8 ALKBH1 ALYREF AMACR ANAPC15 ANAPC7 ANGEL1 ANO10 ANP32A ANTXR1 ANXA11 AOPEP AP1S2 AP2S1 AP3S2 AP5S1 APCDD1 APEX1 APEX2 APOC1 APOO ARF3 ARFIP2 ARHGDIA ARHGEF39 ARID5A ARL2 ARRB1 ASAH1 ASB13 ASCC1 ASF1B ASIC1 ASNS ASRGL1 ASTN2 ATF5 ATF6 ATF7 ATG4C ATOH8 ATP5MC1 ATP5MK ATP5PD ATP6V0E2 AVEN B4GALNT1 B9D1 BABAM2 BACE1 BAG2 BAHCC1 BAMBI BARX2 BAX BBIP1 BBLN BCAS3 BCAS4 BCCIP BCL2L13 BCL9L BFSP1 BIN1 BLOC1S1 BMP6 BOLA2 BOLA3 BORCS5 BORCS8 BRD3OS BTBD2 BTD BTN3A2 BZW2 C11orf96 C15orf40 C19orf47 C21orf58 C7orf25 CA12 CA2 CABLES2 CACNA1H CALM1 CALML4 CAMK2N1 CAPN5 CAPNS1 CAVIN3 CBARP CBR3 CBS CBX4 CBX6 CCDC167 CCDC3 CCDC32 CCDC69 CCDC71 CCDC8 CCDC85B CCDC86 CCDC92 CCDC97 CCNH CD276 CD58 CD68 CDC42EP2 CDH23 CDKN2C CDKN3 CDX2 CEBPB CENPM CENPO CENPS-CORT CES2 CETN2 CFAP300 CHAC1 CHCHD10 CHCHD4 CHMP6 CHPT1 CHRAC1 CHRNA5 CHST14 CHST15 CHST7 CHTF8 CHURC1 CIRBP CISD3 CITED1 CITED4 CLBA1 CLMB CLN5 CMBL CMIP CMTM7 CMTM8 CNIH4 CNNM2 CNOT4 CNRIP1 CNTFR COA1 COA3 COA4 COA7 COCH COL26A1 COL9A3 COLEC12 COMMD1 COMMD3 COMMD9 COPRS COPZ1 COQ9 COTL1 COX11 CPLANE2 CPT1C CRABP2 CREG1 CREM CRLF1 CRTAP CRYL1 CSF1 CST3 CTBP2 CTNNBIP1 CTNS CTSB CTSC CTXN1 CUTC CXCL12 CXCR4 CYB561A3 CYB561D2 CYB5D2 CYBC1 CYREN CYSRT1 DACH1 DAD1 DARS2 DAZAP1 DBNDD1 DCAKD DCPS DCTN5 DCTPP1 DDIT3 DDIT4 DDT DDX18 DECR1 DEF8 DEPP1 DERL1 DESI1 DET1 DFFA DGAT2 DHCR24 DHRS3 DHX32 DIABLO DIAPH1 DIPK1A DLL3 DLX1 DLX2 DLX3 DLX4 DLX6 DNAJC19 DNPH1 DOHH DOLK DPAGT1 DPM2 DPM3 DPP9 DPYSL5 DRC8 DRC9 DTD2 DTNB DUSP18 DUSP9 DYNC2LI1 E2F5 EAF2 EARS2 EBP ECE2 ECHDC1 EDEM2 EEF2KMT EFCAB11 EFHD1 EFNA2 EFNA4 EFNB3 EGLN3 EHD3 EI24 EIF4EBP1 EIF4EBP2 EIF4EBP3 EIF5AL1 ELOVL1 ELOVL6 ELP4 ELP6 EMB EMC4 EME2 EMG1 EMILIN2 EMILIN3 EMX2 EN2 ENDOD1 ENHO ENTREP3 EPHA8 EPN1 ETFB ETV4 ETV5 EXD2 EXOSC3 EXTL2 EYA4 FAAP100 FADD FADS1 FAM110A FAM89B FAR2 FARSB FBXO22 FBXO44 FDFT1 FDX1 FGF11 FHL1 FKBP1A FKBP1B FKBP4 FKBP5 FKRP FLI1 FLYWCH2 FOXD1 FOXD2 FOXO4 FRAT2 FSCN1 FTO FTSJ3 FUCA2 FUOM FUS FXN FXYD6 FZD9 G6PC3 GALE GALNT16 GAR1 GAREM2 GATA2 GBA1 GBGT1 GCLM GDF1 GDF11 GDI2 GDPGP1 GEMIN6 GEMIN7 GHDC GINS2 GINS4 GLA GLMP GLRX GLRX2 GLRX5 GM2A GMPR GNB1L GNG4 GNG5 GNPDA1 GPALPP1 GPATCH4 GPN1 GPN2 GPR146 GPR153 GPR160 GPR162 GPRC5B GPX3 GRINA GSK3A GSTA4 GSTM3 GSTZ1 GTF2A2 GTF2H5 GTF2I GYPC H1-10 H2AX HACD1 HAND1 HAX1 HCFC1R1 HEBP2 HEY1 HEY2 HGSNAT HIBADH HIBCH HMGA1 HMGA2 HMGCL HMOX1 HNRNPA1 HNRNPAB HNRNPC HNRNPD HOMEZ HOXB13 HOXB2 HOXB6 HOXB9 HOXC13 HOXC5 HOXC6 HOXC8 HOXD13 HS1BP3 HS3ST3A1 HSD17B6 HSPA12A HSPB8 HSPE1 HTRA3 HYKK IARS1 ICAM3 ID1 ID3 ID4 IDH2 IDH3A IFITM2 IFNAR2 IFT22 IFT27 IGF2BP1 IGF2BP2 IGFLR1 IGSF3 IL10RB INHBB INO80B IP6K2 IQCK IQSEC2 IRAK1BP1 ISG20L2 ITFG2 ITPK1 ITPRIPL1 JAGN1 JMJD4 JUND KCNAB2 KCNC4 KCNG1 KCNQ2 KCTD1 KCTD17 KDELR3 KDM1B KIAA0319L KLHDC4 KLHDC9 KLHL22 KNSTRN KPNB1 KRCC1 KRIT1 KRTCAP2 KXD1 LACTB2 LAMB1 LAMP2 LAMTOR1 LAMTOR4 LAS1L LAYN LBX1 LDB1 LDOC1 LENG9 LHPP LIAT1 LIMD2 LIMK1 LMAN2L LNP1 LOXL1 LRFN1 LRP10 LRRC20 LRRC28 LRRC34 LRRC61 LRTOMT LSM10 LSM3 LY6E LY6K LYRM1 MAFA MAGIX MANBAL MARCKSL1 MARS2 MARVELD1 MAVS MBTPS2 MCCC2 MDK MEAK7 MED20 MED28 MED29 MEF2B MEPCE MESP2 METTL1 METTL13 METTL23 METTL5 METTL9 MFF MFSD11 MFSD12 MGLL MICOS10 MICU1 MIEN1 MIMS2 MIPEP MLF2 MMAB MMACHC MMP17 MOCS1 MOCS3 MORN2 MOXD1 MPI MPP1 MPV17 MRPL12 MRPL20 MRPL37 MRPL39 MRPL43 MRPS11 MRPS12 MRPS16 MRPS18C MRPS24 MRPS25 MRRF MSRB1 MSX2 MTCH2 MTFP1 MTFR1 MTHFSD MXRA7 MYBBP1A MYC MYD88 MYH14 MYO1D NAA40 NCAM1 NDRG2 NDRG3 NDUFAF3 NDUFAF8 NDUFB5 NDUFV3 NECAB2 NECAB3 NECTIN1 NEIL2 NELFCD NFATC1 NFATC4 NFIC NHEJ1 NHERF1 NHERF2 NHP2 NIPSNAP1 NIPSNAP2 NIT1 NIT2 NKAIN1 NKX2-2 NLN NLRX1 NMB NME1 NME5 NOG NOL3 NOP9 NOPCHAP1 NPL NPRL3 NPTX2 NQO1 NRDC NREP NRN1 NRSN2 NRTN NSMCE1 NT5DC1 NUDT16 NUDT18 NUDT7 NUPR1 NUTF2 NXN NXPH4 OAF OGFOD1 OGG1 OIP5 OLA1 OLFM2 OPA3 OPN3 ORAI1 ORMDL2 OSCP1 OSGEPL1 OST4 OTUD5 OXLD1 PA2G4 PACC1 PAICS PALM PANX2 PAQR7 PAQR8 PARK7 PCBD1 PCK2 PCOLCE2 PCYT1B PDAP1 PDCD2 PDE3B PDE4A PDE6D PDGFB PDLIM2 PDX1 PDZD11 PECR PEF1 PELI3 PEMT PEX10 PEX19 PFN1 PFN2 PGAM1 PGAP2 PGF PGLS PHYH PIERCE1 PIGB PIGL PIGM PIGN PIGP PIGU PIGV PIGW PIN1 PIR PITPNC1 PKIG PKP4 PLAC1 PLEKHB1 PLGRKT PLLP PLOD2 PLPP7 PLPPR2 PNP PNPO POLA2 POLD4 POLDIP2 POLL POLR1E POLR3D POLR3H POMP PON2 POPDC3 PPA2 PPDPF PPIC PPIL1 PPP1R14C PPP1R3F PPP2R2C PPT1 PRAF2 PRDX2 PRDX6 PRKAG1 PRKAR1B PRMT6 PRPS1 PRR13 PRR7 PRRX2 PRTFDC1 PSAT1 PSENEN PSIP1 PSMA3 PSMB2 PSMB3 PSMB5 PSMD1 PSMD11 PSMD6 PSME3 PSMG1 PSMG2 PTDSS1 PTGES2 PTGR3 PTMA PTP4A3 PYCR1 PYCR3 QPRT QSOX1 R3HDM1 R3HDM2 RAB1B RAB20 RAB28 RAB36 RABL6 RAMP1 RANBP1 RARA RARG RASL11A RBM19 RBM3 RBP4 RBPMS2 RCC1L RCC2 RDH10 RDH11 REEP6 RETREG2 REX1BD RFC2 RFC5 RFLNB RGMA RGP1 RGS16 RGS20 RHBDD1 RHBDD2 RHBDL3 RHOB RHOG RIDA RITA1 RNASEK RND2 RNF115 RNF121 RNF122 RNF169 RNF170 RNF187 RNF26 RNF41 RNFT2 ROBO1 RPE RPF1 RPL15 RPL22 RPL23A RPL36A RPL38 RPL39 RPL39L RPL41 RPP25L RPP30 RPP40 RPS10-NUDT3 RPS26 RPS27A RPS29 RPS6KL1 RPUSD1 RRM2 RRP36 RRS1 RSL1D1 RTL8B RTL8C RTN3 RTN4RL1 RTN4RL2 RWDD2B S100A4 SALL2 SAMD10 SAPCD2 SCAMP3 SCD5 SCLY SDC3 SDCBP SDHC SDHD SEC22B SEC31A SEC61A2 SECTM1 SENP3 SERPINB6 SERPINE2 SERPING1 SETD6 SFXN4 SHLD1 SHMT1 SIGMAR1 SIL1 SIRPA SIX1 SIX2 SIX3 SLC10A3 SLC10A4 SLC16A10 SLC16A13 SLC16A14 SLC16A2 SLC19A1 SLC1A1 SLC1A3 SLC1A5 SLC20A1 SLC22A23 SLC25A10 SLC25A13 SLC25A43 SLC25A45 SLC29A1 SLC29A4 SLC2A6 SLC30A6 SLC35A4 SLC35B2 SLC35F6 SLC38A10 SLC38A12 SLC38A6 SLC43A2 SLC50A1 SLC5A6 SLC61A1 SLC6A15 SLC6A8 SLC6A9 SLC7A8 SLIRP SLIT2 SLITRK5 SLX9 SMARCD3 SMIM12 SMIM20 SMIM29 SMIM7 SMOC1 SMPDL3B SMUG1 SNAI1 SNAPC3 SNAPIN SNRNP27 SNRPB2 SNX33 SOBP SORD SPA17 SPATA33 SPC24 SPC25 SPCS1 SPG21 SPHK1 SPMIP4 SPRYD4 SPSB2 SPSB4 SQLE SRD5A3 SRI SRM SRSF9 SRXN1 ST3GAL3 ST6GALNAC3 STAMBPL1 STEAP3 STMP1 STOX1 STRADA STRADB STX17 STX18 STX8 SUGCT SULT1A1 SUMF2 SUOX SUSD3 SYN2 SYNDIG1 SYNGR1 SYNGR2 SYS1 SYT17 SZRD1 TAF10 TAMM41 TARBP2 TAX1BP3 TBCCD1 TBKBP1 TBL2 TBX3 TCAIM TCF3 TDRKH TEAD2 TESC TEX19 TEX264 THAP8 THTPA TIGD5 TIMCC TIMM10 TIMM23 TIMMDC1 TIRAP TLCD1 TM9SF1 TMEM106C TMEM109 TMEM126A TMEM127 TMEM130 TMEM132A TMEM138 TMEM150A TMEM171 TMEM177 TMEM179B TMEM214 TMEM218 TMEM222 TMEM223 TMEM230 TMEM234 TMEM256 TMEM266 TMEM31 TMEM37 TMEM51 TMEM53 TMEM69 TMEM8B TMEM97 TMEM98 TMT1B TNFSF9 TOMM22 TOMM6 TOX2 TP53I11 TPD52L1 TPGS1 TPGS2 TPMT TPP1 TRAPPC5 TRAPPC9 TRIB1 TRIB2 TRIM5 TRMT1L TRNP1 TROAP TSACC TSEN15 TSEN2 TSPAN18 TSPAN31 TSPAN7 TSPAN9 TST TTLL1 TUBA1C TUBA4A TUBB2A TUBB2B TUBGCP4 TWIST1 TWIST2 TXN TXN2 TYSND1 U2AF2 UBE2C UBE2D4 UBE2N UBE2QL1 UBE3D UBFD1 UCP2 UPRT UQCC2 UQCR11 UQCRQ URM1 UROS USB1 USF1 USP54 VAC14 VAX1 VAX2 VCF2 VDAC1 VDAC2 VDAC3 VEZT VIPR1 VKORC1 VMA12 VMP1 VPS25 WARS1 WARS2 WASF1 WDR25 WDR77 WHRN WIPF1 WLS WNT10B WT1 XXYLT1 YIPF1 ZC3H10 ZDHHC14 ZDHHC24 ZDHHC3 ZDHHC9 ZFAND5 ZMIZ2 ZNF213 ZNF358 ZNF76 ZNF771 ZNHIT2 ZNRD2 ZP3
